Gene lists read by software from the paper's tables and supplementary files (Rummagene). Names were converted to human gene symbols, whatever the organism studied; row order is not kept.

Genes (25): RPN1, CAPZB, NCKAP1, MYH10, PRDX1, NUBPL, IQGAP1, CD2AP, LRPPRC, NDUFS1, NDUFA11, MYH9, TLN1, PDLIM1, ACTB, MYL6, FLNA, INF2, ACTN4, OXSM, SLC3A2, DSTN, SLC7A11, FLNB, GYS1
Column: pone.0324586.s001.xlsx-S1_Table-S1_Table_Characterization_of_disulfidptosis-related_genes

Genes (5): SLC26A2, AQP8, HMGCS2, SELP, CXCL1
Column: pone.0324586.s002.xlsx-S2_Table-S2_Table_Screening_of_Traditional_Chinese_Medicines

Genes (16): SELP, IL6, SLC26A2, AQP8, SLC7A11, RPN1, OXSM, NDUFA11, SLC3A2, LRPPRC, NUBPL, HMGCS2, CXCL1, GYS1, TNF, NCKAP1
Column: pone.0324586.s004.xlsx-S4_Table-S4_Table_The_primer_sets_for_qPCR

Paper: PMC12143574
